Gene lists read by software from the paper's tables and supplementary files (Rummagene). Names were converted to human gene symbols, whatever the organism studied; row order is not kept.

Genes (14): BCL2 ETS1 INHBA PURB KLF10 CRK PPARGC1B CREB1 MYB HIF1A SP3 KLF4 TFRC PIK3R1
Column: VetWorld-11-1203.nxml--Gene_name; VetWorld-11-1203.nxml--Human_Ensembl_ID
Caption: with more than 50 different miRNA genes acquired from each of species were selected (**Table-2**)  Selected immune-associated genes targeted by cow and human milk miRNAsHumanENSG00000072274ENSG00000100644ENSG00000118260ENSG00000118513ENSG00000122641ENSG00000134954ENSG00000136826ENSG00000145675ENSG00000146676ENSG00000155090ENSG00000155846ENSG00000167193ENSG00000171791ENSG00000172845

Paper: PMC6200572
